Paper: PMC9937882
Gene lists read by software from the paper's tables and supplementary files (Rummagene). Names were converted to human gene symbols, whatever the organism studied; row order is not kept.

Column: JCLA-37-e24836-s004.docx-2-The_Upregulated_Fold_Change
Caption: TargetScan and miRanda prediction, and five high‐binding potential miRNAs for each circRNA were listed (**Supplementary information**)  Table S1  Click here for additional data file
Genes (10): HOXC8 HOXA10 BBOX1 CLSTN2 LHFPL7 HOXB13 ERC2 DHRS2 HOXC6 LCE1C

Column: JCLA-37-e24836-s004.docx-2-The_Downregulated_Fold_Change
Caption: TargetScan and miRanda prediction, and five high‐binding potential miRNAs for each circRNA were listed (**Supplementary information**)  Table S1  Click here for additional data file
Genes (10): LTF CFAP276 MORN5 CIMIP1 AKAP14 GSTA3 CFAP77 C11orf97 LDLRAD1 CDHR4
